Source: Rummagene, which extracts columns of genes from supplementary tables. Genes are given as human symbols even where the study used another organism, and not in the table's order.

Genes (45): AFP, AHNAK2, ANAPC10, ATP6V1E1, AURKAIP1, CARD16, CC2D1B, CKS2, COMMD10, COMMD3, CP, DES, EIF4E2, GAR1, GLT8D1, GOSR2, H1-6, HAX1, HDGFL2, KRT82, KRT83, MASTL, MAZ, MRPL53, MT-CO3, NDUFS6, NOP16, NUDT3, PGAM5, PIBF1, PLSCR1, PM20D2, RBPJ, RIOX1, RPL36A, RPS15, SERPINB6, SLC39A7, SREK1IP1, SURF2, TMEM258, TRAFD1, TTC9C, TUBGCP4, UFD1
Column: 41467_2025_59457_MOESM3_ESM.xlsx-LLPS-aboriginal_proteins-ZNF546

Genes (82): ACTG1, ALB, APCS, ARGLU1, ARL6IP5, ATF3, ATN1, BAG1, BIN1, BRPF1, C11orf98, C8orf33, CDKN2AIP, CKS1B, COG7, CRLF3, CSNK2B, CSRP1, CWC15, CYB561D2, DERPC, DUSP3, EMC10, EMC6, ESF1, FIP1L1, GK, GTF2F1, GTF2H1, H1-0, H1-2, HMGN5, HNRNPH3, HSPA1B, HSPA2, HSPA8, JUN, LSM14B, LXN, MFSD1, MPRIP, NUP42, PAAF1, PDCD10, PDCD2, PEX13, PKP3, POM121C, PTGS1, PTS, PUS7L, RBM27, RBMS1, REEP4, ROCK1, RPL19, RPL29, RPL35, RPL39, RPS19, RPS7, SAP30BP, SLC4A1AP, SMARCE1, SNCG, SNRPC, SOAT1, SSU72, STRN4, SUN1, SURF6, TAF15, TNRC6B, UBAC2, UFM1, UQCRQ, VPS26B, VPS4A, WDR44, YBX1, ZNF622, ZRANB2
Column: 41467_2025_59457_MOESM3_ESM.xlsx-LLPS-dependent_proteins-EPN1

Genes (138): ABCD3, ACTL8, ALDH6A1, ALG1, ALG2, APOBEC3B, APOBEC3C, ARG1, ATAD3A, BAZ1A, CALML5, CASP14, CHD2, CHEK1, CHMP3, CLK2, CLTC, CNOT10, COL7A1, COX6C, DERL1, DHRS3, DSC1, DSC3, DSG1, DSP, EDIL3, ELOVL5, EMC6, EPPK1, F2, FASTKD5, FITM2, FLG2, FUS, GALK1, GFAP, GSTT1, GSTZ1, H3C1, H3C13, IPO11, ITGA1, ITGAV, KEAP1, KIF23, KPRP, KRT13, KRT16, KRT17, KRT31, KRT6B, KRT78, KRT84, LBR, LCMT2, LETMD1, LGALS7, LUC7L2, LUZP1, LYZ, MAP4K4, MARK2, MGMT, MGST3, MORF4L1, MRPS10, MRPS15, MYH10, NCBP2AS2, NCOA4, NEB, NEDD4L, NHP2, NKAP, NKAPD1, NSUN4, NUP54, PBDC1, PIN4, PKP1, PLIN4, PPP1R10, PRKDC, PRORP, PRR4, PRRC2A, PTPN2, PTPN9, RACGAP1, RARS2, REPIN1, RNPS1, RP9, RPS19BP1, SCYL2, SDHC, SERPINB12, SH3GLB1, SH3KBP1, SLC25A10, SNRNP27, SNRNP70, SNRPE, SNRPG, SREK1, SRFBP1, SRSF11, SRSF12, SURF1, SYVN1, TACO1, TAF15, TARS2, TECR, TFB2M, TGM3, THBS1, TMA7, TMEM201, TMEM70, TOP1, TRA2A, TRAF2, TRIM47, TRIT1, UBA5, UBQLN4, UQCC1, URB1, URB2, UTP3, VAMP7, VARS2, WDR55, XPOT, XPR1, YTHDF1
Column: 41467_2025_59457_MOESM3_ESM.xlsx-LLPS-sensitive_proteins-HK3

Genes (115): ACIN1, ACOT1, ACOT7, ACTG1, AIP, AKR7A2, ASCC2, ATP5F1D, BOLA2, BRD2, BTF3L4, CCDC22, CCT3, CDC37, CDKN2A, CDV3, CIAO2B, CLTA, COMT, COTL1, COX5A, COX6B1, CPD, CRYZL1, CTPS2, CTSB, DCTN2, DDT, DPCD, DPF2, DSTN, EIF4E, ENY2, FDX1, GRPEL1, GYG1, HDGFL2, HSD17B7, HSPA14, HSPA4L, IGF2BP2, IST1, JPT2, KHSRP, LIG3, LNPK, LOC102724023, LSM1, LSM2, LSM8, MAPK3, MIF, MRPL30, MYDGF, NAP1L4, NAPA, NDUFAF2, NDUFS8, NEDD8, NOP14, NPTN, NUCB2, NUCKS1, NXF1, OTUD6B, PBDC1, PCMT1, PDCD5, PFDN1, PIN1, PLIN3, POLE3, PPIA, PPM1G, PPP1R14B, PRKAR2A, PSPH, PYM1, QKI, QRICH1, RAB24, RABGGTB, RANGAP1, RBM22, RBM3, RPL22L1, RPLP1, RPS21, SAP30BP, SCFD1, SEC22B, SF3A3, SNX4, SNX5, SPCS3, STUB1, SYNJ2BP, TBCB, THOC1, THUMPD1, TIMM8A, TMOD3, TMSB10, TMSB4X, TOE1, TOR1AIP1, TRAPPC3, TSG101, TTC4, TUBA1A, UBQLN2, UBXN7, UQCRH, VAMP3, ZNRD2
Column: 41467_2025_59457_MOESM4_ESM.xlsx-LLPS-aboriginal_proteins-NRBP1

Genes (64): ABHD14B, ACTBL2, AK3, AKAP12, ALDH1A2, ATG3, ATP5ME, BACC1, CCDC134, CCS, CFAP410, COMMD6, COX14, CTNNA1, CUTC, DTD1, EFL1, EXOC4, FAM50A, GOLGA2, H2AC18, H2AC4, H2BC21, H2BC26, H3-3A, H3C1, H3C13, H4C1, HIGD1A, HMGA1, HMGN3, LAMTOR5, MAGOHB, MEMO1, MMACHC, MPST, MRPL11, MRPL51, MT1X, NIBAN2, NOLC1, NR2C2AP, NRXN2, PAAF1, PDAP1, PML, POLE, POLR1G, POLR3C, PRKAR1A, PROX1, PURA, RBP1, RPL22, RPL37A, RPS27A, SH3BGRL3, TIMM10, TMSB15B, TOMM7, TSR2, UBE2I, UPF2, ZNF787
Column: 41467_2025_59457_MOESM4_ESM.xlsx-LLPS-dependent_proteins-ARHGAP17

Genes (93): AGK, APOO, ARGLU1, ARHGAP17, ARL3, ARL6IP5, ATP5PD, BABAM1, BSDC1, C1orf122, CAMK1, CFL1, CHTOP, CLNS1A, CLPX, COMMD9, DBNL, DUT, ELAVL1, EMC2, EPN1, ERH, FH, GATAD2A, GATAD2B, GID8, GINS2, GLRX5, GOLIM4, H1-10, HGS, HNRNPM, IDH3A, INA, KIN, LRRC1, LTV1, LZTFL1, MEPCE, MRM3, MRPL55, MRPS14, MRPS23, MTHFD1, MTX2, NOL7, NSD3, PCNT, PDAP1, PDIA3, PDLIM1, PELP1, PHB1, POLR3C, POU2F1, PRDX5, PREB, RAB5A, RAI14, RBM39, RBMX, RGS10, RNF114, RPL23A, RPS15, RPS18, RPS28, SAR1A, SLC30A1, SMARCD2, SNAP23, SNRPA, SNX1, SNX3, SRSF10, SRSF2, SRSF3, SRSF6, SRSF7, SRSF9, TAF15, TJP2, UBE2C, UQCRB, UQCRC1, VPS33A, WDR55, YBX3, YLPM1, YY1, ZFX, ZRANB2, ZYX
Column: 41467_2025_59457_MOESM4_ESM.xlsx-LLPS-sensitive_proteins-EEF1B2

Genes (592): AAR2, AARS2, ABCB11, ABCF3, ACAA1, ACADSB, ACADVL, ACOX3, ACSF2, ACTBL2, ADCY5, ADD1, ADD2, AFG3L2, AGO2, AHCY, AK4, AK5, AKT1, ALDH2, ALDOB, ANKZF1, AP2A2, AP4M1, APOB, APOBEC3C, APP, ARAF, ARFGEF1, ARHGAP36, ARHGEF12, ARHGEF7, ARL1, ARL8B, ARMCX1, ARMCX2, ATAD3B, ATG3, ATL3, ATM, ATP1B1, ATP2B1, ATP5F1D, ATP6AP1, ATP6V0A2, ATP6V0D1, ATXN2, ATXN2L, BABAM1, BAG2, BBX, BCKDHA, BCR, BET1, BICD2, BLM, BRIP1, BTAF1, C11orf96, CAB39, CAPN5, CAPRIN1, CARHSP1, CASK, CASP3, CAV1, CCDC124, CCM2, CCNY, CDK4, CELF1, CELF3, CEP170, CHLSN, CHN1, CHUK, CIRBP, CKS2, CLCN7, CLINT1, CLK3, CLNS1A, CNBP, CNDP2, CNP, COG8, COIL, COL5A1, COMMD3, COMMD9, COMT, COQ5, COQ8A, COX6B1, CPEB4, CPSF2, CPT2, CRABP1, CRABP2, CSNK1A1, CSNK1E, CSNK2B, CTNNA1, CTNND1, CTSC, CYB5B, CYB5R1, DCAKD, DCLK2, DCX, DDI2, DDX20, DDX55, DECR1, DFFA, DHRS13, DHTKD1, DHX30, DIRAS2, DKC1, DLAT, DLG1, DLG5, DLST, DNPH1, DOCK1, DPAGT1, DST, DUSP3, DVL2, DVL3, DYNLT1, EARS2, ECHS1, EIF6, ELAVL4, EMC3, EMC8, ENAH, EPB41, EPB41L5, EPDR1, EPHA2, EPHA7, EPN1, ERAL1, ERCC4, ERLIN2, F2, F5, FAM120A, FAM120C, FAM168A, FARP1, FARS2, FASTKD2, FASTKD5, FBL, FDXR, FGD6, FHL3, FLOT2, FMC1, FMNL2, FMR1, FNDC3B, FOXRED1, FTH1, FXR2, FYTTD1, G3BP2, GAA, GAB2, GABARAPL2, GAK, GBA1, GCA, GCDH, GJC1, GK3, GLDC, GLS, GLUL, GNA13, GNA14, GNAI1, GNAO1, GNAQ, GOLGA2, GOPC, GPX4, GPX7, GRK2, GRSF1, GSDME, GSTT1, GTPBP1, GTPBP6, GULP1, HAUS2, HBA1, HCCS, HDGFL3, HDHD2, HEATR5B, HIP1, HMGA1, HMGB2, HMGB3, HMGCS1, HMGN1, HMGN2, HNRNPF, HRAS, ICA1, IDH3A, IFT27, IMPDH1, INTS13, INTS4, IPO4, IRF2BP1, ISCU, ISOC1, ITIH3, ITM2C, ITPR1, KBTBD11, KCNH2, KCTD10, KCTD12, KDELR1, KDM3B, KEAP1, KIDINS220, KIF23, KIF26B, KIF3A, KIF4A, KLHL13, KRIT1, KRT13, KRT31, KRT85, KRTAP2-4, L2HGDH, L3MBTL2, LAMTOR2, LAMTOR3, LARP4B, LEPROTL1, LGALS7, LIG1, LLGL1, LOC100653049, LONP1, LPCAT3, LSM12, LYN, LYZ, MAB21L1, MACROD1, MAN1B1, MAP1B, MAP1LC3A, MAP4, MAPK1IP1L, MAPRE1, MARF1, MARK3, MBD1, MBNL1, ME2, MED1, MED20, MEN1, METTL15, METTL9, MEX3B, MEX3D, MKRN2, MMS19, MOCS3, MORF4L2, MOV10, MRPL10, MRPL11, MRPL14, MRPL24, MRPL3, MRPL33, MRPL53, MRPS12, MRPS15, MRPS16, MRPS18B, MRPS2, MRPS21, MRPS23, MRPS24, MRPS26, MRPS5, MSI1, MSI2, MT1E, MTCL2, MTIF2, MTMR4, MYADM, MYCBP2, MYO10, MYO1C, NAA16, NADK2, NBR1, NCAPG2, NCOA5, NDUFA10, NDUFC2, NEK7, NELFCD, NHEJ1, NMD3, NOA1, NOB1, NOLC1, NRP1, NSUN4, NT5C1A, NUB1, NUBP1, NUDT11, NUFIP2, NUP210, NUP54, NXN, OARD1, ODR4, ORC4, OSBP, OSBPL9, OSGEPL1, OVCA2, OXR1, P4HA1, PABPC4, PAICS, PALS2, PCBP2, PCBP3, PCM1, PCNP, PCNT, PDCD10, PDGFRB, PDHX, PDIA5, PDPK1, PDXDC1, PDXK, PDXP, PEA15, PEF1, PEG10, PELO, PEX1, PEX3, PFDN4, PHF20L1, PHKB, PI15, PIBF1, PIK3C2A, PIN1, PIN4, PIP5K1A, PLCB3, PLK1, PLXNA1, PLXNA2, PLXNB2, PNPLA6, POLR1F, POLRMT, POTEI, PPAT, PPIL3, PPOX, PPP2R1B, PPP4R1, PRAME, PRC1, PRCP, PRDX4, PRKACB, PRKAR1A, PRKAR2B, PRKRA, PRORP, PRRC2A, PRRC2C, PSMB6, PTBP3, PTEN, PTGR3, PTK7, PTPA, PTRH1, PTRHD1, PUM1, PWP1, RAB13, RAB27A, RAB2B, RAB32, RAB35, RAB39A, RACGAP1, RAF1, RANBP1, RANBP2, RANBP6, RANGAP1, RAP1GDS1, RASA1, RASA4, RBM10, RBM17, RBM24, RBM3, RBMS1, RBMX, RBP1, RC3H1, REPS1, RET, RMC1, RMDN2, RNASEH2C, RNF214, RNF31, RNF5, RPL10L, RPL14, RPL27A, RPL28, RPL6, RPS23, RPS8, RRAGC, RRAS, RRAS2, RTF1, RUFY1, S100A14, SACK1C, SAFB, SARM1, SCP2, SCRN1, SDF2, SDHB, SDHC, SEL1L, SEPTIN10, SERBP1, SERF2, SERPINC1, SETX, SFT2D3, SFXN3, SGTA, SH3GLB1, SHMT2, SKIC2, SLC30A1, SLC30A9, SLC35B1, SLC35E1, SLURP1, SMAP2, SMARCE1, SMG7, SMN1, SMPD4, SNRPF, SNU13, SNW1, SNX7, SNX8, SPCS1, SPG21, SQSTM1, SRC, SREK1, SRI, SRSF10, SRSF9, SSBP3, ST7, STAU2, STK38L, STK39, STOM, STON2, SUCLG2, SUMF2, SUMO1, SUMO2, SVIL, SYNE2, SYT11, TAF15, TAMM41, TAX1BP1, TBC1D4, TDRD3, TELO2, TFG, THNSL1, THYN1, TIA1, TIAL1, TMEM11, TMEM209, TMEM70, TMLHE, TNIP1, TNRC6C, TOMM70, TOP3A, TRABD, TRAF1, TRAF2, TRIM27, TRIM33, TRIM46, TRMT10C, TRMT112, TRUB2, TSLIG3A, TSNAX, TTC1, TTC27, TTI1, TUBB4A, TWNK, TXNL4A, UBA3, UBAC2, UBAP2L, UBE2Q1, UBE2S, UBE3C, UBE4B, UBR2, UBXN1, UFSP2, UNC5B, UNC5C, UQCR10, URGCP, USP34, USP48, UTP6, VAT1, VBP1, VKORC1, VPS39, VPS4A, VPS52, WBP2, WDR37, WDR5, WDR6, WDR77, WFS1, WIZ, WWP2, YARS2, YIF1A, YTHDF2, YTHDF3, ZC3H7A, ZC3HAV1, ZFYVE1, ZMYM3, ZNF24, ZNF384, ZNF622, ZSWIM8, ZWILCH
Column: 41467_2025_59457_MOESM5_ESM.xlsx-LLPS-aboriginal_proteins-SCAMP3

Genes (223): AAMP, ABCB6, ABCC1, ABI1, ACBD6, ADAM22, ADD3, ADISSP, AFG2B, AGPAT4, AKAP8L, ALG2, ALG6, ANAPC1, ANGEL2, ANKRD52, ANO6, ARFGAP3, ATP7A, AURKB, AVL9, BCKDHB, BPNT2, BRD1, C17orf75, CAMKV, CDC20, CDC45, CDK13, CEP131, CHAF1B, CHCHD3, CHD5, CHMP3, CKAP2, CLEC16A, CLK4, CLTCL1, CNNM3, COG5, CSNK1G1, CSNK1G3, CTNNAL1, CWF19L1, DAGLB, DAZAP1, DERL2, DES, DGAT1, DICER1, DMBT1, DMKN, DMXL2, DOLK, DOLPP1, DPM3, DYRK1A, EGFR, EIF4B, EIF4EBP2, EP400, EPM2AIP1, EPS15L1, ETNK1, FAM168B, FAM50A, FAM76B, FARP2, FOXP1, FUS, GAREM1, GEMIN4, GFM2, GIGYF2, GLA, GNA11, GNG8, GOLPH3, GPATCH4, H2BC14, HEATR5A, HGS, HIBADH, HIRA, HMGN3, HMGN4, HPCAL1, IBTK, IGHMBP2, INPPL1, INSM2, INTS15, INTS6L, IQGAP2, ITIH2, KIF15, KLK11, KPNA4, KRI1, KRT86, LAMTOR1, LAMTOR5, LMCD1, LNPK, LRCH3, LRRC57, LRRC58, LSM1, MAD2L2, MAP4K5, MAP7D3, MARCHF11, MBD2, MCM3AP, MIDEAS, MON2, MSRA, MT-CYB, MTFR1L, MVB12A, NCOA7, NDUFB3, NDUFS8, NECAP1, NEURL4, NKTR, NUDT2, NUMB, NUP50, NUP62, NUP88, NUP98, OPTN, OSBPL11, PANK1, PARD3, PARP9, PCBP4, PCDHGC3, PHF14, PHF3, PHLDB1, PIGR, PIGS, PIP4P1, PKP1, PLEKHG4, PLEKHO1, PMS2, POFUT2, POLR1E, PRR36, PTP4A2, PTPN12, QRSL1, QTRT2, RAB30, RAB31, RABGGTB, RALGAPB, RAP1A, RAP2A, RAP2C, RASA3, RFTN1, RHOT2, RMI1, RNASEH1, ROCK1, RPS19BP1, SAP130, SF3B5, SH3BP4, SHMT1, SKP2, SLC4A7, SLC5A6, SLC75A1, SLPI, SMAD4, SMARCA2, SMARCAL1, SMG1, SMTN, SNX33, SOS1, SP100, SPIN1, SPTBN2, SPTLC2, SSU72, STAG1, STX4, SYN1, TARDBP, TBC1D16, TGS1, TIMELESS, TMEM126A, TMEM256, TRIP13, TRMT1, TRMT61B, TRO, TRUB1, TSC2, TTC28, UAP1, UBE2C, UBR1, UNG, UPF3B, USP6NL, UTP23, VPS26C, YBEY, YTHDC2, YY1AP1, ZC3H18, ZC3H7B, ZG16B, ZMYM4, ZYG11B
Column: 41467_2025_59457_MOESM5_ESM.xlsx-LLPS-dependent_proteins-HECTD1

Genes (57): ABCD3, ACAT1, ALB, ALDH18A1, ARMC9, ATAD3A, ATP13A1, CCZ1B, CLTC, DAZAP1, DDX3X, DNAJB1, EIF4G1, EXOC2, FLOT1, GCN1, GET3, GNA11, GNAI2, GNAS, HADHA, HDHD5, HPCAL1, IDH3B, IDI1, IPO5, KHSRP, KPNB1, LRPPRC, MRPL13, MRPS17, MYH10, MYO1B, NAT14, NME2, NOM1, NSF, P4HB, PURB, RHEB, RHOT2, RIPK1, RNH1, RPA1, RPL13A, RTRAF, S100A6, SLC27A4, STAU1, SUGP2, TRIM25, TRIP13, TUBA1B, TUBB, UBA6, YWHAG, ZKSCAN1
Column: 41467_2025_59457_MOESM5_ESM.xlsx-LLPS-sensitive_proteins-VTN

Genes (1206): AAAS, AACS, AAR2, AARS1, ABCB7, ABCC1, ABCD3, ABCE1, ABCF1, ABCF3, ACAA2, ACACA, ACAD9, ACADM, ACADVL, ACAT1, ACIN1, ACLY, ACO1, ACO2, ACOT9, ACP1, ACSL3, ACSL4, ACTB, ACTL6A, ACTN1, ACTN4, ACTR1A, ACTR3, ACTR5, ADAR, ADH5, ADK, ADSL, ADSS2, AGK, AGO2, AHCTF1, AHCYL1, AHNAK, AIMP2, AK2, AKAP17A, AKR1A1, AKR1B1, ALB, ALDH18A1, ALDH3A2, ALDH7A1, ALDH9A1, ALDOA, ALYREF, ANP32A, ANP32B, ANP32E, ANXA1, ANXA11, ANXA2, ANXA3, ANXA4, ANXA5, ANXA6, AP1B1, AP1G1, AP1M1, AP2A1, AP2B1, AP3B1, AP3D1, APEH, APEX1, API5, APRT, AQR, ARCN1, ARF3, ARGLU1, ARHGEF1, ARHGEF2, ARL6IP4, ARL6IP5, ARL8B, ARMC1, ARPC1A, ARPC2, ARPC3, ASPH, ASS1, ATAD2, ATAD3B, ATIC, ATP1A1, ATP1B3, ATP2A2, ATP2B1, ATP5F1A, ATP5F1B, ATP5F1C, ATP5F1D, ATP5MG, ATP5PD, ATP5PO, ATP6V1A, ATP6V1B2, ATP6V1C1, ATP6V1H, B4GALT1, BAG2, BAG6, BANF1, BASP1, BAX, BCCIP, BCL2L13, BMS1, BRIX1, BROX, BTF3, BUB3, BUD31, BYSL, BZW1, C1QBP, CACYBP, CAD, CALM3, CALR, CAND1, CANX, CAP1, CAPN2, CARS1, CAST, CBX3, CCAR2, CCT2, CCT3, CCT4, CCT5, CCT6A, CCT7, CCT8, CDC27, CDC37, CDC42, CDC5L, CDC73, CDK1, CDK2, CDK7, CDK9, CDKN2A, CEBPZ, CEP85, CERS2, CFL1, CFL2, CHAC2, CHD4, CHID1, CHKA, CHMP5, CHORDC1, CHTOP, CKAP4, CKAP5, CKB, CLIC1, CLIP1, CLPB, CLPP, CLTC, CLUH, CNDP2, CNN2, CNOT1, CNP, CNPY2, COASY, COLGALT1, COMT, COPA, COPB1, COPG1, COPZ1, CORO1C, COTL1, COX5B, CPNE1, CPNE3, CPS1, CPSF2, CPSF6, CRNKL1, CS, CSDE1, CSE1L, CSNK2A1, CSNK2A2, CSTF3, CTNNA1, CTNND1, CTPS1, CTR9, CTSD, CUL1, CUL2, CUL4A, CYB5R1, CYB5R3, CYFIP1, CYRIB, DAP3, DARS1, DARS2, DCPH1, DCTN1, DDB1, DDOST, DDX1, DDX17, DDX18, DDX20, DDX21, DDX24, DDX27, DDX31, DDX39A, DDX39B, DDX3X, DDX42, DDX46, DDX47, DDX5, DDX52, DDX54, DDX59, DFFA, DHCR24, DHX15, DHX16, DHX30, DHX36, DHX57, DHX9, DIAPH1, DIP2B, DIS3, DKC1, DLAT, DLST, DNAJA1, DNAJB4, DNAJC11, DNAJC7, DNAJC8, DNM1L, DNM2, DNPEP, DNTTIP2, DPP3, DRG1, DROSHA, DSC1, DSP, DSTN, DUS3L, DUT, DYNC1H1, DYNC1I2, ECHS1, ECPAS, EDF1, EDIL3, EEF1A1, EEF1A2, EEF1D, EEF1E1, EEF1G, EEF2, EFL1, EFTUD2, EIF1, EIF1AX, EIF2A, EIF2AK2, EIF2B3, EIF2S2, EIF2S3, EIF3A, EIF3B, EIF3C, EIF3D, EIF3F, EIF3H, EIF3I, EIF3J, EIF3K, EIF3M, EIF4A1, EIF4A3, EIF4B, EIF4G1, EIF4G2, EIF4H, EIF5, EIF5A, EIF5B, EIF6, ELAC2, ELAVL1, ELOVL5, ELP3, EMC1, EMG1, ENDOG, ENO1, EPPK1, EPRS1, ERCC3, ERGIC1, ERLIN2, ERMP1, ERO1A, ERP29, ESD, ESYT1, ETFA, EWSR1, EXOSC10, EZR, FAF2, FAM3C, FAM91A1, FARSA, FARSB, FASN, FBL, FCF1, FDFT1, FDPS, FERMT2, FH, FKBP4, FLII, FLNA, FLNB, FMNL2, FNDC3A, FSCN1, FTH1, FTL, FTSJ3, FUBP1, FUBP3, FUS, G3BP1, G3BP2, G6PD, GALE, GALNT2, GAMT, GANAB, GAPDH, GAPVD1, GAR1, GARS1, GART, GBE1, GBF1, GCN1, GDI2, GEMIN4, GEMIN5, GFM1, GFPT1, GIPC1, GLMN, GLRX3, GLUD1, GMDS, GMPS, GNA11, GNAI3, GNAS, GNB1, GNB2, GNE, GNL2, GNL3, GON7, GOT1, GPD2, GPI, GPS1, GSPT1, GSTM1, GSTM3, GSTP1, GTF2I, GTF3C4, GTPBP4, H1-0, H1-2, H1-4, H2AC1, H2AC20, H2AC25, H2AZ2, H2BC12, H2BC21, H3-7, H3C1, H4C1, HACD3, HADH, HADHA, HADHB, HARS1, HAT1, HBS1L, HDAC2, HDHD5, HDLBP, HEATR1, HGH1, HIBCH, HINT1, HK1, HK2, HMGA1, HMGB1, HMGB2, HNRNPA0, HNRNPA1, HNRNPA2B1, HNRNPA3, HNRNPAB, HNRNPC, HNRNPD, HNRNPF, HNRNPH1, HNRNPH2, HNRNPH3, HNRNPK, HNRNPL, HNRNPM, HNRNPR, HNRNPU, HNRNPUL1, HNRNPUL2, HP1BP3, HPDL, HPRT1, HSD17B10, HSD17B12, HSD17B4, HSDL2, HSP90AA1, HSP90AB1, HSP90B1, HSPA1B, HSPA4, HSPA4L, HSPA5, HSPA8, HSPA9, HSPD1, HSPE1, HSPH1, HUWE1, HYOU1, IARS1, IDH1, IDH3B, IDH3G, IDI1, IFI16, IFI35, IGF2BP1, IGF2BP3, IGF2R, ILF2, ILF3, IMMT, IMPA1, IMPDH1, IMPDH2, INF2, INPPL1, INTS13, IPO4, IPO5, IPO7, IPO9, IQGAP1, ITGA2, ITPA, ITPR3, IVD, JUP, KARS1, KDM1A, KGD4, KHSRP, KIF23, KIF4A, KIF5B, KLC1, KLHDC4, KPNA2, KPNA3, KPNA6, KPNB1, KRT1, KRT10, KRT13, KRT14, KRT18, KRT2, KRT31, KRT36, KRT5, KRT6A, KRT7, KRT8, KRT84, KRT85, KRT9, KTN1, KYNU, LANCL1, LAP3, LARP1, LARP4, LARS1, LDHA, LDHB, LETM1, LGALS7, LIMA1, LLPH, LMAN1, LMAN2, LMNB1, LMNB2, LONP1, LPCAT1, LRBA, LRPPRC, LRRC40, LRRC59, LSM3, LTA4H, LUC7L2, LUC7L3, LYAR, LYPLA1, MACF1, MACROH2A1, MACROH2A2, MAGED2, MAGOH, MANF, MAP2K1, MAP4, MAPK14, MAPRE1, MARS1, MAT2A, MAT2B, MATR3, MBD2, MBNL1, MCCC1, MCM2, MCM3, MCM4, MCM5, MCM6, MCM7, MCTS1, MDH1, MDH2, MDN1, METAP2, METTL1, MFN1, MIF, MKI67, MMS19, MOGS, MPST, MRE11, MRPL12, MRPL15, MRPL37, MRPL4, MRPL41, MRPL44, MRPL45, MRPS10, MRPS22, MRPS28, MRPS35, MRPS5, MSH2, MSH6, MSN, MT-CO2, MTA2, MTAP, MTCH2, MTHFD1, MTHFD1L, MTHFD2, MTREX, MVP, MYBBP1A, MYH10, MYH9, MYO18A, MYOF, NAA15, NAA25, NACA, NADK2, NAMPT, NANS, NAP1L1, NAP1L4, NAPA, NAPRT, NARS1, NASP, NAT10, NCAPD2, NCAPG, NCBP1, NCCRP1, NCKAP1, NCLN, NDRG1, NDUFA10, NDUFA9, NDUFS1, NDUFS2, NDUFS3, NDUFV1, NEDD8, NFKB2, NFS1, NIBAN2, NIF3L1, NIPSNAP1, NKAP, NKRF, NMD3, NME2, NMT1, NNMT, NOB1, NOC2L, NOC3L, NOC4L, NOL10, NOL11, NOL6, NOLC1, NOMO1, NONO, NOP53, NOP56, NOP58, NOP9, NOSIP, NPC1, NPEPPS, NPLOC4, NPM1, NPM3, NQO1, NRDC, NSDHL, NSF, NSUN2, NUCB1, NUCLEOLIN, NUDC, NUDCD1, NUDT16L1, NUDT2, NUMA1, NUP107, NUP133, NUP155, NUP160, NUP188, NUP205, NUP210, NUP37, NUP50, NUP85, NUP93, NUP98, OAS3, OAT, OGA, OGDH, OLA1, OTUD6B, OXA1L, OXCT1, P4HA1, P4HB, PA2G4, PABPC1, PACSIN3, PAFAH1B2, PAICS, PAIP1, PAK1IP1, PAPSS1, PARK7, PARP1, PARP4, PC, PCBP1, PCBP2, PCCA, PCCB, PCF11, PCMT1, PCNA, PDCD11, PDCD5, PDCD6, PDCD6IP, PDHA1, PDHB, PDIA3, PDIA4, PDIA6, PDLIM5, PDS5A, PDXDC1, PDXK, PELP1, PES1, PFAS, PFKL, PFKM, PFKP, PFN1, PGAM1, PGAM5, PGD, PGK1, PGLS, PGM1, PGP, PHB1, PHB2, PHGDH, PHIP, PICALM, PIGK, PIGT, PITRM1, PKM, PLA2G4A, PLEC, PLIN3, PLOD1, PLOD3, PLS3, PMPCA, PMPCB, PMVK, PNN, PNPT1, POFUT1, POGZ, POLA2, POLR2E, POLR2H, POP1, POR, POU2F1, PPA1, PPAN, PPIA, PPIB, PPIE, PPP1CA, PPP1CB, PPP1CC, PPP2CB, PPP2R1A, PPP5C, PRDX1, PRDX2, PRDX4, PRDX5, PRDX6, PREP, PRKAA1, PRKACA, PRKCI, PRKCSH, PRKDC, PRMT1, PRMT5, PRP4K, PRPF6, PRPF8, PRPS1, PRPSAP2, PRSS1, PRXL2A, PSAT1, PSIP1, PSMA2, PSMA3, PSMA5, PSMA6, PSMA7, PSMB1, PSMB3, PSMB4, PSMB6, PSMC1, PSMC2, PSMC3, PSMC4, PSMC5, PSMC6, PSMD1, PSMD11, PSMD12, PSMD13, PSMD2, PSMD3, PSMD4, PSMD6, PSMD7, PSMD8, PSME1, PSME2, PSME3, PSPC1, PTBP1, PTCD1, PTGR1, PTMA, PTPA, PTRH2, PUF60, PUM3, PUS1, PYCR3, PYGL, QPRT, RAB10, RAB11B, RAB14, RAB1B, RAB21, RAB3GAP1, RAB7A, RAB9A, RACGAP1, RACK1, RAD23B, RAD50, RAN, RANBP2, RANGAP1, RARS1, RBBP7, RBM12B, RBM14, RBM15, RBM22, RBM28, RBM3, RBM39, RCC1, RCC2, RDH10, RECQL, RFC3, RFC4, RFC5, RHOA, RIF1, RNF213, RNH1, RNPS1, RO60, RPA3, RPL10, RPL10A, RPL11, RPL12, RPL13, RPL14, RPL18, RPL18A, RPL21, RPL22, RPL23A, RPL26, RPL27, RPL27A, RPL3, RPL30, RPL32, RPL35, RPL36, RPL37A, RPL4, RPL6, RPL7, RPL7A, RPL8, RPL9, RPLP0, RPLP2, RPN1, RPN2, RPP38, RPRD2, RPS10, RPS11, RPS12, RPS13, RPS14, RPS15, RPS15A, RPS17, RPS18, RPS19, RPS2, RPS21, RPS23, RPS24, RPS25, RPS26, RPS3, RPS3A, RPS4X, RPS5, RPS6, RPS7, RPS8, RPS9, RPSA, RRM1, RRM2, RRP12, RRP1B, RRS1, RSBN1L, RSL1D1, RTCA, RTCB, RUVBL1, RUVBL2, S100A6, SAMM50, SAR1A, SARS1, SART1, SART3, SBDS, SDHA, SEC23B, SEC24C, SEC31A, SELENBP1, SENP3, SEPTIN2, SEPTIN7, SERBP1, SERPINB1, SERPINH1, SET, SF3A1, SF3A2, SF3B1, SF3B2, SF3B3, SFN, SFPQ, SFXN1, SFXN3, SH3GLB1, SHMT2, SHTN1, SKIC3, SLC16A1, SLC1A5, SLC25A1, SLC25A11, SLC25A12, SLC25A13, SLC25A17, SLC25A24, SLC25A5, SLC25A6, SLC3A2, SMARCA4, SMARCA5, SMARCAD1, SMARCC1, SMC1A, SMC2, SMC3, SMC4, SMCHD1, SMN1, SND1, SNRNP200, SNRNP70, SNRPB, SNRPD2, SNRPE, SNW1, SNX27, SNX3, SNX5, SNX6, SOD2, SORD, SPR, SPTAN1, SPTBN1, SQLE, SREK1, SREK1IP1, SRM, SRP14, SRP54, SRP68, SRP72, SRPK1, SRPRA, SRPRB, SRRM1, SRRM2, SRRT, SRSF10, SRSF3, SRSF4, SRSF5, SRSF6, SSB, SSBP1, SSRP1, STAG2, STAT3, STIP1, STK24, STMN1, STOM, STOML2, STRAP, STUB1, SUB1, SUCLG2, SUMF2, SUN2, SUPT16H, SYNCRIP, TAGLN2, TARDBP, TARS1, TBCA, TBCE, TBL3, TCERG1, TCOF1, TCP1, TECR, TF, TFIP11, TFRC, THOC2, THOC6, THUMPD3, TIA1, TIMM44, TIPRL, TKT, TLN1, TMEM214, TMEM43, TMPO, TMSB4X, TMTC3, TNPO1, TOMM34, TOMM70, TOP1, TOP2A, TOP2B, TPI1, TPM4, TPP2, TPT1, TRA2B, TRAF2, TRAP1, TRIM25, TRIM28, TRIM47, TRIP12, TRIP13, TRMT1, TRMT1L, TRNT1, TSG101, TTC4, TTLL12, TUBA1A, TUBA4A, TUBB, TUBB1, TUBB2B, TUBB4B, TUBB6, TUBGCP2, TUFM, TXNDC12, TXNDC17, TXNRD1, U2AF1, U2SURP, UAP1, UBA1, UBA2, UBE2D3, UBE2K, UBE2L3, UBR4, UGGT1, UGP2, UHRF1, UMPS, UQCRC1, URB2, UROD, USO1, USP39, USP5, USP7, USP9X, UTP11, UTP15, UTP20, UTP4, VARS1, VASP, VAT1, VCL, VCP, VDAC1, VDAC2, VDAC3, VIM, VPS29, VPS35, VPS45, WARS1, WASHC4, WASHC5, WDR1, WDR18, WDR3, WDR43, WDR75, WDR82, XPNPEP1, XPO1, XPO5, XPO7, XPOT, XRCC5, XRCC6, YAP1, YARS1, YARS2, YBX3, YME1L1, YRDC, YWHAB, YWHAE, YWHAH, YWHAQ, YY1, ZC3H15, ZC3HAV1, ZNF622, ZYX
Column: 41467_2025_59457_MOESM8_ESM.xlsx-Fig_3j_k-Fig_3j

Genes (105): ACTG1, AFP, AHNAK2, ALB, ANAPC10, APCS, ARGLU1, ARL6IP5, ATF3, ATN1, ATP6V1E1, AURKAIP1, BAG1, BIN1, BRPF1, C11orf98, C8orf33, CARD16, CC2D1B, CDKN2AIP, CHTF8, CKS1B, CKS2, COG7, COMMD10, COMMD3, CP, CRLF3, CSNK2B, CSRP1, CWC15, CYB561D2, DES, DUSP3, EIF4E2, EMC10, EMC6, EPN1, ESF1, FIP1L1, GAR1, GK, GLT8D1, GOSR2, GTF2F1, GTF2H1, H1-0, H1-2, H1-6, HAX1, HDGFL2, HMGN5, HNRNPH3, HSPA1B, HSPA2, HSPA8, JUN, KRT82, KRT83, LSM14B, LXN, MASTL, MAZ, MFSD1, MPRIP, MRPL53, MT-CO3, NDUFS6, NOP16, NUDT3, NUP42, PAAF1, PDCD10, PDCD2, PGAM5, PIBF1, PKP3, PLSCR1, POM121C, PTGS1, PTS, PUS7L, RBM27, RBMS1, RBPJ, REEP4, ROCK1, RPL19, RPL29, RPL35, RPL36A, RPL39, RPS15, RPS19, RPS7, SAP30BP, SERPINB6, SNRPC, SSU72, SUN1, SURF2, TAF15, TMEM258, TTC9C, UBAC2
Column: 41467_2025_59457_MOESM8_ESM.xlsx-Fig_4j-node1

Paper: PMC12064718 (part 1 of 2)
